Paper: PMC11263684 (part 3 of 8)
Source: Rummagene, which extracts columns of genes from supplementary tables. Genes are given as human symbols even where the study used another organism, and not in the table's order.

Column: 12276_2024_1259_MOESM2_ESM.xlsx-GC-Activated_T_cell
Genes (416): ABI3, ABRACL, ACP5, ACTB, ACTG1, ACTN4, ACTR3, ALOX5AP, ALYREF, AMD1, ANAPC11, ANKRD37, ANXA2, ANXA5, AP2S1, APOBEC3C, AQP3, AREG, ARHGDIB, ARL4D, ARPC1B, ARPC2, ARPC3, ARPC4, ARPC5, ATF3, ATP5F1B, ATP5F1C, ATP5F1E, ATP5MC3, ATP5MF, ATP5MG, ATP5MJ, ATP5MK, ATP5PB, ATP5PF, ATP5PO, ATP6V0E1, BACC1, BATF, BBLN, BCAS2, BLOC1S1, BRD2, BRK1, BSG, BST2, BTG1, BTG2, C12orf75, CALM3, CAP1, CAPG, CAPZB, CCL20, CCL3L1, CCL4, CCL4L2, CD38, CD3D, CD52, CD63, CD69, CD7, CD82, CDKN1A, CDKN1B, CDKN1C, CEBPD, CFL1, CHCHD2, CHMP2A, CISD3, CISH, CITED2, CKLF, CKS2, CLDND1, CLIC1, CMC1, COA3, COPE, CORO1A, COTL1, COX5A, COX5B, COX6A1, COX6B1, COX6C, COX7B, COX8A, COXFA4, CREM, CRIP1, CRTAM, CSRNP1, CSTB, CTSA, CTSB, CTSH, CXCR4, CXCR6, CYCS, DAD1, DBI, DDIT3, DEDD2, DNAJA1, DNAJA4, DNAJB1, DNAJB4, DNPH1, DRAP1, DUSP1, DUSP2, DUSP4, DUSP5, DYNLL1, EDF1, EFHD2, EGR1, EID1, EIF1, EIF4A2, EIF4A3, EIF5, EIF5A, EIF6, ELOB, EMP3, ENO1, ENTPD1, ERF, FIBP, FKBP1A, FLNA, FOS, FOSB, FRAT2, FURIN, FUS, GABARAP, GADD45A, GADD45B, GAPDH, GLA, GLIPR2, GNG5, GNLY, GSTO1, GSTP1, GTF2B, GZMA, GZMB, GZMH, GZMK, H1-4, H2AX, H2AZ1, H3-3A, H3-3B, HAVCR2, HERPUD1, HEXIM1, HLA-DPA1, HLA-DQA1, HLA-DRA, HLA-DRB1, HLA-DRB5, HMGB1, HMGN2, HNRNPA3, HOOK2, HOPX, HSBP1, HSP90AA1, HSP90AB1, HSPA1A, HSPA1B, HSPA2, HSPA6, HSPA8, HSPD1, HSPE1, HSPH1, ID3, IER2, IER5, IER5L, IFI27L2, IFI30, IFI6, IFITM1, IFITM2, IFITM3, IFNG, IFRD1, IL2RG, IL32, INSIG1, INTS6, ITGAE, ITGB1, ITGB7, JUN, JUNB, JUND, KLF2, KLF6, KLRB1, KLRD1, KRT19, LAG3, LBH, LCP1, LDHB, LGALS1, LGALS3, LSP1, LTB, LY6E, MARCKSL1, MIDN, MIEN1, MIF, MKNK2, MRPL18, MRPL51, MT1E, MT2A, MX1, MYADM, MYL12A, MYL12B, MYL6, MYLIP, NCR3, NDUFA11, NDUFA12, NDUFA13, NDUFA6, NDUFAB1, NDUFB11, NDUFB2, NDUFB3, NDUFB4, NDUFB8, NDUFB9, NDUFC2, NDUFS6, NEU1, NHP2, NICOL1, NKG7, NME1, NME2, NOP10, NR4A1, NR4A2, NR4A3, NUTF2, OAT, ODC1, OSTF1, PARK7, PDIA6, PFN1, PGAM1, PGK1, PHPT1, PKM, PNRC1, POLR2A, POMP, PPA1, PPIA, PPIB, PPP1CA, PPP1R10, PPP1R15A, PPP1R18, PPP2R5C, PPP4C, PRDX2, PRDX3, PRDX5, PRELID1, PRF1, PSMA2, PSMA4, PSMA6, PSMA7, PSMB10, PSMB3, PSMB6, PSMB8, PSMB9, PSMD8, PSME1, PSME2, PTMS, PYCARD, RABAC1, RAC2, RALGAPA1, RANBP1, RGCC, RGS1, RGS2, RHOA, RHOB, ROMO1, RORA, RPS27, RPS27L, RPS29, S100A10, S100A11, S100A4, S100A6, SAP18, SARAF, SAT1, SDF2L1, SEC61B, SEC61G, SELENOH, SELENOK, SELPLG, SEM1, SERPINH1, SERTAD1, SGK1, SH2D1A, SH3BGRL3, SLC2A3, SLC38A2, SNRPB, SOCS1, SOCS3, SPN, SPOCK2, SQSTM1, SRP14, SRP9, SRSF2, SRSF3, SRSF7, SSR4, STAT1, SUB1, SUMO2, SYNGR2, TAGAP, TAGLN2, TALDO1, TBCB, TC2N, TESC, TIMM8B, TIMP1, TMEM14C, TMIGD2, TMSB10, TMSB4X, TNFRSF18, TNFRSF25, TNFSF9, TOB1, TPI1, TPM3, TPM4, TRAPPC1, TSC22D3, TSPO, TSPYL2, TUBA1A, TUBA1C, TUBA4A, TUBB, TUBB2A, TUBB4B, TWF2, TXN, TXNL4A, TYMP, UBB, UBC, UBE2S, UCP2, UQCR10, UQCRC1, UQCRH, UQCRQ, VAMP5, VAMP8, VDAC1, VIM, WDR1, XCL1, XCL2, YME1L1, YPEL5, YWHAB, YWHAH, ZC3H12A, ZFAND2A, ZFAND5, ZFP36, ZFP36L2, ZNF10, ZNF296, ZNF331, ZNF683, ZNRF1, ZYX

Column: 12276_2024_1259_MOESM2_ESM.xlsx-GC-Effector_T_cell
Genes (353): ABI3, ACTB, ACTG1, AHR, ALOX5AP, AOAH, APOBEC3C, APOBEC3G, APOBEC3H, AQP3, AREG, ARHGDIB, ARL4A, ARPC1B, ARPC2, ARPC3, ARPC4, ATF3, ATP1A1, ATP5F1E, ATP5MC2, ATP5MF, ATP5MG, ATP5MJ, ATP5MK, BAG3, BIN1, BIRC3, BLOC1S1, BRD2, BTG1, BTG2, C12orf75, CAPZB, CASP4, CCL20, CCL3, CCL3L1, CCL4, CCL4L2, CCL5, CD2, CD27, CD38, CD3D, CD3E, CD52, CD55, CD63, CD69, CD74, CD81, CD83, CD8A, CD8B, CD99, CDKN1A, CEBPD, CFL1, CHMP1B, CITED2, CLIC1, CLIC3, CNN2, COMMD6, COPE, CORO1A, COTL1, COX5B, COX6B1, COX6C, COX7A2, COX8A, CREM, CSRNP1, CST7, CTLA4, CTSB, CTSC, CTSH, CTSW, CXCR3, CXCR4, CYBA, CYCS, DBI, DNAJA1, DNAJB1, DNAJB4, DRAP1, DUSP1, DUSP5, EGR1, EIF4A3, EIF5, ELOB, EMP3, ENTPD1, EOMES, ERN1, ETV3, EVL, FASLG, FKBP1A, FOS, FOSB, FTH1, FTL, FURIN, FUS, G3BP2, GADD45B, GADD45G, GEM, GIMAP4, GIMAP7, GLIPR2, GPR183, GPSM3, GUK1, GYG1, GZMA, GZMB, GZMH, GZMK, GZMM, H1-2, H1-4, H2AX, H2AZ1, H4C3, HCST, HIGD2A, HLA-A, HLA-DMA, HLA-DMB, HLA-DPA1, HLA-DPB1, HLA-DQA1, HLA-DQA2, HLA-DQB1, HLA-DRA, HLA-DRB1, HLA-DRB5, HMGA1, HNRNPAB, HOPX, HSP90AA1, HSP90AB1, HSPA1A, HSPA1B, HSPA6, HSPA8, HSPB1, HSPD1, HSPE1, HSPH1, ID3, IDH2, IER2, IER3, IER5, IER5L, IFI27L2, IFITM1, IFITM2, IFNG, IKZF2, IL2RG, IL32, IL7R, IMPDH2, INSIG1, ITGB2, ITM2A, ITM2C, JUN, JUNB, JUND, KDM6B, KLF2, KLF6, KLRB1, KLRD1, KLRK1, LAG3, LAT, LAYN, LGALS1, LGALS3, LIME1, LMNA, LSP1, LTB, LY6E, MAF, MAP2K2, MARCKSL1, MCM7, MKNK2, MT-ATP6, MT-ATP8, MT-CO1, MT-CO2, MT-CO3, MT-CYB, MT-ND1, MT-ND2, MT-ND3, MT-ND4, MT-ND4L, MT-ND5, MT-ND6, MT1F, MYADM, MYBL1, MYL12A, MYL12B, MYL6, NCR3, NDUFA12, NDUFA13, NDUFA3, NEU1, NFKBIA, NFKBIZ, NHERF1, NKG7, NR4A1, NR4A2, NUCLEOLIN, OASL, OST4, PABPC1, PARVG, PBXIP1, PER1, PFKFB3, PFN1, PHACTR2, PHLDA1, PIM2, PLAAT3, PLAAT4, PLK3, POLD4, POLR2A, POMP, PPDPF, PPIB, PPP1CA, PPP1R15A, PPP1R18, PRDM1, PRR13, PRR5, PSMA7, PSMB10, PSMB3, PSMB8, PSMB9, PSME1, PSME2, PTPRCAP, PYCARD, RAB1B, RABAC1, RAC2, REEP5, RGCC, RGL4, RGS1, RGS2, RHOB, RNASEK, RNF167, RORA, RPLP0, SAMD3, SARAF, SAT1, SELPLG, SEM1, SEPTIN1, SERPINH1, SERTAD1, SGK1, SH3BGRL3, SHISA5, SIT1, SLC2A3, SLC38A2, SNX9, SOCS3, SOD2, SPOCK2, SPRY1, SQSTM1, SRSF2, SRSF7, STMN1, SUB1, SUSD3, SYTL2, TBC1D10C, TBCB, TBCD, TCF7, TESC, TIMP1, TMEM123, TMEM14B, TMIGD2, TMSB10, TMSB4X, TNFAIP3, TNFRSF18, TNFRSF25, TNFRSF9, TOB1, TRAPPC1, TRIR, TSC22D3, TSPYL2, TUBA1A, TUBA1B, TUBA1C, TUBB, TUBB2A, TUBB4B, TXNIP, UBB, UBE2L6, UBE2S, UBL5, UQCR10, UQCR11, VAMP8, WAS, XCL1, XCL2, YME1L1, YPEL5, ZC3H12A, ZC3HAV1, ZFAND2A, ZFAND5, ZFP36, ZFP36L1, ZFP36L2, ZNF331, ZNF683, ZYX

Column: 12276_2024_1259_MOESM2_ESM.xlsx-GC-Exhausted_T_cell
Genes (220): ACP5, ADGRG1, AFAP1L2, AGFG1, AHI1, AHNAK, AKAP5, ANXA1, ANXA2, AOAH, ARID5B, ATF3, ATP8B4, BACC1, BATF, BBLN, BIRC3, BST2, BTG2, CARD16, CARS1, CBLB, CCL4, CD2, CD27, CD3D, CD44, CD48, CD55, CD63, CD69, CD7, CD70, CD82, CD83, CITED2, CLEC2D, CLIC3, CMC1, CMTM6, CORO1B, CRTAM, CSF1, CTLA4, CTSD, CTSW, CXCL13, CXCR4, CXCR6, DBN1, DDIT4, DNAJB1, DNPH1, DUSP2, DUSP4, EEF1B2, EGR1, EID1, EIF4A3, ENTPD1, ERN1, ETS1, FAM107B, FAM3C, FKBP1A, FKBP5, FOS, FOSB, FOXP3, FTH1, GADD45B, GALNT2, GAPDH, GEM, GFOD1, GIMAP4, GIMAP5, GIMAP7, GK, GLCCI1, GLIPR2, GYG1, GZMB, GZMK, HAVCR2, HLA-DRA, HLA-DRB5, HMGA1, HMOX1, HNRNPLL, HSPA1B, HSPB1, ICOS, ID3, IER2, IER3, IFI30, IFITM10, IGFLR1, IL2RB, IL2RG, IL6ST, IL7R, INPP5F, ITGAE, ITM2A, ITM2C, JUN, JUNB, KAT6B, KIR2DL4, KLF2, KLRC1, KLRC2, KLRD1, KLRG1, KRT86, LAG3, LAIR2, LAYN, LGALS1, LIME1, LIMS1, LSP1, LTB, LYAR, LYST, MAF, MAGEH1, MATK, MYADM, MYO1E, NAB1, NAP1L4, NBL1, NCF4, NCR3, NDFIP2, NFIL3, NFKBIA, NR3C1, NR4A1, PARK7, PCED1B, PDCD1, PDE7B, PDIA6, PELI1, PGAM1, PHLDA1, PIM2, PKM, PLEK, PLP2, PLPP1, PMAIP1, PON2, PPP1R14B, PPP1R15A, PRDM1, PRF1, PTMS, PTPN6, RAB27A, RAB3GAP1, RBPJ, RGS1, RGS2, RHBDD2, RHOB, RHOC, RNF19A, RPLP0, RPS12, S100A10, S100A6, SIRPG, SIT1, SLA, SLC2A3, SNAP47, SNX9, SOD1, SOX4, SRGAP3, SRGN, STAM, STAT3, STING1, STMN1, SYNGR2, TBC1D4, TBCD, TC2N, TGFB1, TIGIT, TIMP1, TNF, TNFRSF18, TNFRSF1B, TNFRSF4, TNFRSF9, TNIP3, TOX, TOX2, TRAF5, TSC22D1, TSPO, TUBA1B, TUBA1C, TUBB2A, TUBB4B, UBE2F, UBE2S, UCP2, VCAM1, VIM, ZBTB38, ZFP36, ZNF683

Column: 12276_2024_1259_MOESM2_ESM.xlsx-GC-Proliferating_T_cell
Genes (1210): ABI3, ABRACL, ACAA2, ACAT2, ACD, ACOT7, ACP1, ACTB, ACTG1, ACTL6A, ACTN4, ACTR2, ACTR3, ACYP1, ADRM1, ADSL, AFF4, AHCY, AK2, AKR1B1, AKR7A2, AKT1, ALYREF, ANAPC11, ANAPC15, ANLN, ANP32A, ANP32B, ANP32E, ANXA2, ANXA5, ANXA6, AP1M1, AP2M1, AP2S1, APOBEC3C, APOBEC3G, APOBEC3H, AREG, ARF6, ARHGAP11A, ARHGAP19, ARHGDIA, ARHGDIB, ARL6IP1, ARL6IP4, ARL6IP6, ARPC1B, ARPC2, ARPC3, ARPC4, ARPC5, ARPC5L, ASF1B, ASPM, ATAD2, ATAD5, ATG3, ATP2A3, ATP5F1A, ATP5F1B, ATP5F1C, ATP5F1D, ATP5IF1, ATP5MC1, ATP5MC3, ATP5MF, ATP5MG, ATP5MJ, ATP5PB, ATP5PD, ATP5PF, ATP5PO, AURKA, AURKAIP1, AURKB, B2M, BACC1, BANF1, BARD1, BATF, BATF3, BAX, BAZ1B, BCL2L12, BHLHE40, BIRC5, BLM, BLOC1S1, BOLA3, BRCA1, BRCA2, BRI3BP, BRK1, BTBD6, BTG1, BTG2, BTN3A2, BUB1, BUB1B, BUB3, BUD31, C12orf57, C12orf75, C1QBP, C21orf58, C9orf40, CALM3, CALR, CANX, CAP1, CAPG, CAPZA1, CAPZB, CARHSP1, CASP2, CASP8AP2, CBFB, CBX3, CBX5, CCDC167, CCDC34, CCL3, CCL5, CCNA2, CCNB1, CCNB2, CCNE2, CCNF, CCT2, CCT3, CCT5, CCT6A, CCT7, CCT8, CD320, CD37, CD38, CD48, CD69, CD70, CD74, CDC20, CDC25B, CDC45, CDC6, CDCA2, CDCA3, CDCA4, CDCA5, CDCA7, CDCA7L, CDCA8, CDK1, CDK2, CDK2AP2, CDK4, CDK6, CDKN2A, CDKN3, CDT1, CEBPD, CENPA, CENPE, CENPF, CENPH, CENPK, CENPL, CENPM, CENPN, CENPP, CENPS, CENPU, CENPW, CENPX, CEP55, CEP57, CEP78, CFL1, CHAF1A, CHAF1B, CHCHD2, CHCHD3, CHEK1, CHTF18, CIAO2A, CIP2A, CIRBP, CISD2, CISD3, CIT, CITED2, CKAP2, CKAP2L, CKAP5, CKS1B, CKS2, CLIC1, CLN6, CLSPN, CLTA, CMC1, CNBP, CNN2, CNTRL, COA3, COA6, COMMD4, COMMD6, COMMD8, COPE, COPRS, COPS3, CORO1A, COTL1, COX16, COX17, COX5A, COX5B, COX6A1, COX6B1, COX6C, COX7A2, COX7B, COX8A, COXFA4, CPAP, CRELD2, CRIP1, CSK, CSNK2B, CSRP1, CST7, CTNNAL1, CTPS1, CXCL13, CXCR3, CXCR4, CYB5B, CYC1, CYTIP, DAZAP1, DBI, DBNL, DCAF7, DCPS, DCTN2, DCTN3, DCTPP1, DCXR, DDB2, DDOST, DDX11, DDX24, DDX39A, DDX39B, DDX5, DECR1, DEK, DEPDC1, DEPDC1B, DERA, DHFR, DIAPH3, DLGAP5, DNA2, DNAJA1, DNAJB1, DNAJB11, DNAJC15, DNAJC8, DNAJC9, DNMT1, DNPH1, DONSON, DOT1L, DPM2, DRG1, DSCC1, DSN1, DTL, DTYMK, DUSP1, DUSP2, DUT, DYNC2I2, DYNLT2B, E2F1, E2F2, E2F8, EBNA1BP2, EBP, ECI1, ECT2, EEF1A1, EEF1D, EEF1E1, EFHD2, EID1, EIF1, EIF2B1, EIF2S1, EIF2S2, EIF3A, EIF3I, EIF4A1, EIF4A2, EIF4EBP1, EIF4G1, EIF4H, EIF5, EIF5A, EIF6, ELAVL1, ELF1, ELOB, ELOC, EMC9, EMP3, ENO1, ENSA, ENTPD1, EPB41, ERH, ERN1, ESCO2, ETFB, EWSR1, EXOSC3, EXOSC8, EZH2, FABP5, FAM111A, FAM111B, FAM177A1, FANCD2, FANCG, FANCI, FANCL, FAU, FBL, FBXO5, FCMR, FDFT1, FDPS, FEN1, FERMT3, FH, FIBP, FIRRM, FKBP1A, FKBP3, FLNA, FN3KRP, FOS, FOSB, FOXM1, FTH1, FTL, FUBP1, GAPDH, GBP1, GDI2, GET3, GGCT, GGH, GINS2, GLA, GLIPR2, GLO1, GLRX3, GLRX5, GMNN, GMPS, GNAI2, GNAS, GNB2, GNG5, GNLY, GPAA1, GPI, GPR25, GPSM2, GSTM1, GSTO1, GSTP1, GTF3C6, GTSE1, GUSB, GYG1, GZMA, GZMB, GZMK, GZMM, H1-2, H1-3, H1-4, H1-5, H2AC11, H2AC12, H2AC13, H2AC15, H2AC16, H2AC17, H2AC20, H2AC21, H2AC4, H2AC8, H2AX, H2AZ1, H2AZ2, H2BC11, H2BC18, H2BC9, H3-3A, H3-3B, H3C10, H3C2, H3C3, H3C4, H3C7, H3C8, H4C3, H4C4, H4C6, HACD3, HADH, HADHA, HAT1, HAUS1, HAUS4, HCST, HDAC1, HDAC2, HDGF, HELLS, HINT1, HINT2, HIRIP3, HJURP, HLA-DMA, HLA-DPA1, HLA-DQA1, HLA-DQB1, HLA-DRA, HLA-DRB1, HLA-DRB5, HLA-E, HLTF, HMGA1, HMGB1, HMGB2, HMGB3, HMGN1, HMGN2, HMGN3, HMMR, HNRNPA1, HNRNPA2B1, HNRNPA3, HNRNPAB, HNRNPC, HNRNPD, HNRNPF, HNRNPK, HNRNPL, HNRNPM, HNRNPR, HNRNPU, HNRNPUL1, HNRNPUL2, HP1BP3, HPRT1, HSBP1, HSD17B10, HSP90AA1, HSP90AB1, HSP90B1, HSPA1A, HSPA1B, HSPA8, HSPH1, HTATSF1, IAH1, ICMT, IDH2, IER2, IER5L, IFI16, IFI27L1, IFI27L2, IFI6, IFITM1, IFITM2, IFT25, IL7R, ILF2, ILF3, ILK, IMMT, IMPDH2, INAFM1, INCENP, ITGB1BP1, ITGB3BP, ITM2B, JPT1, JUN, JUNB, JUND, KEAP1, KHDRBS1, KIF11, KIF14, KIF15, KIF18A, KIF18B, KIF20A, KIF20B, KIF22, KIF23, KIF2C, KIF4A, KIFC1, KLF6, KLRB1, KLRK1, KNL1, KNSTRN, KNTC1, KPNA2, KPNB1, LAGE3, LAMTOR2, LAP3, LBR, LCP1, LDHA, LDHB, LEPROTL1, LGALS1, LIG1, LMNA, LMNB1, LMNB2, LRR1, LRRC45, LRRFIP1, LSM2, LSM3, LSM4, LSM5, LSM6, LSM7, LSP1, LTB, LUC7L2, LY6E, LY9, MACROH2A1, MAD2L1, MAD2L2, MAGOH, MAGOHB, MANF, MAP2K2, MAP4K1, MARCKSL1, MASTL, MAZ, MBD2, MBD3, MCM10, MCM2, MCM3, MCM4, MCM5, MCM6, MCM7, MCMBP, MCRIP1, MCUR1, MDH1, MEA1, MELK, MGME1, MICOS10, MIF, MIS18BP1, MKI67, MLH1, MMS22L, MND1, MOB1A, MPC2, MPDU1, MRM2, MRPL11, MRPL12, MRPL13, MRPL14, MRPL17, MRPL22, MRPL27, MRPL28, MRPL37, MRPL4, MRPL47, MRPL51, MRPL52, MRPL54, MRPS11, MRPS12, MRPS15, MRPS16, MRPS34, MSH2, MSH6, MSN, MT-ATP6, MT-CO1, MT-CO3, MT-CYB, MT-ND1, MT-ND2, MT-ND3, MT-ND4, MT-ND4L, MT1E, MT2A, MTA2, MTCH2, MTFR2, MTHFD1, MTHFD2, MX1, MXD3, MYBL2, MYCBP, MYH9, MYL12B, MYL6, MYL6B, MYLIP, MYO1G, MZT1, MZT2A, MZT2B, NAA20, NAA38, NABP2, NACA, NAP1L1, NASP, NCAPD2, NCAPD3, NCAPG, NCAPG2, NCAPH, NCAPH2, NCR3, NCS1, NDC80, NDUFA1, NDUFA11, NDUFA12, NDUFA13, NDUFA2, NDUFA6, NDUFA7, NDUFAB1, NDUFB1, NDUFB10, NDUFB11, NDUFB2, NDUFB3, NDUFB4, NDUFB6, NDUFB7, NDUFB9, NDUFC1, NDUFC2, NDUFS3, NDUFS6, NDUFS8, NDUFV2, NEDD8, NEIL3, NELFE, NENF, NEU1, NFATC2IP, NHERF1, NHP2, NME1, NME2, NME3, NONO, NOP53, NOP56, NPM1, NR4A1, NR4A2, NRM, NSD2, NTAN1, NUCB1, NUCKS1, NUCLEOLIN, NUDC, NUDCD2, NUDT1, NUDT21, NUDT5, NUDT8, NUF2, NUP107, NUP210, NUP37, NUSAP1, NUTF2, OIP5, ORC6, OXCT1, P4HB, PA2G4, PABPN1, PAFAH1B3, PAICS, PAQR4, PARK7, PARP1, PARP8, PBK, PCBP1, PCBP2, PCED1B, PCLAF, PCNA, PCNT, PDAP1, PDCD4, PDCD5, PDIA6, PFDN5, PFN1, PGAM1, PGD, PGK1, PGP, PHB1, PHF1, PHF19, PHF5A, PHGDH, PHPT1, PIDD1, PIK3IP1, PIN1, PKM, PKMYT1, PLK1, PLK4, PLP2, PLSCR1, PMF1, PMM1, PMVK, PNRC1, POC1A, POLA1, POLA2, POLD1, POLD2, POLD3, POLE, POLE4, POLQ, POLR2E, POLR2G, POLR2H, POLR2I, POLR2K, POLR2L, POLR3K, POMP, POP7, PPA1, PPDPF, PPIA, PPIB, PPIH, PPM1G, PPP1CA, PPP1R10, PPP1R14B, PPP1R15A, PPP1R2, PPP2R5C, PPP4C, PPP5C, PRC1, PRDX2, PRDX3, PRELID1, PRIM1, PRIM2, PRKDC, PRPF19, PRPSAP1, PSIP1, PSMA1, PSMA2, PSMA3, PSMA4, PSMA5, PSMA6, PSMA7, PSMB1, PSMB10, PSMB2, PSMB3, PSMB6, PSMB7, PSMB8, PSMB9, PSMC1, PSMC3, PSMC4, PSMC5, PSMD1, PSMD11, PSMD13, PSMD14, PSMD2, PSMD3, PSMD4, PSMD7, PSMD8, PSME2, PSMG1, PSMG2, PSRC1, PTBP1, PTMA, PTMS, PTP4A2, PTPN18, PTPN7, PTPRC, PTTG1, PUF60, PXMP2, RAB11A, RAB1B, RAB5IF, RAB8A, RABL6, RAC1, RAC2, RACGAP1, RAD21, RAD23A, RAD51, RAD51AP1, RAD51C, RAD54L, RALY, RAN, RANBP1, RANGAP1, RAVER1, RBBP4, RBBP7, RBBP8, RBL1, RBM17, RBM3, RBMX, RBX1, RCC1, RCC2, RECQL, RECQL4, REEP4, RESF1, RFC2, RFC3, RFC4, RFC5, RFWD3, RHEB, RHOA, RHOB, RMI2, RNASEH2A, RNASEH2B, RNASEH2C, RNPS1, ROMO1, RPA1, RPA2, RPA3, RPL10, RPL11, RPL12, RPL13, RPL13A, RPL14, RPL17, RPL18, RPL18A, RPL19, RPL21, RPL22, RPL24, RPL26, RPL26L1, RPL28, RPL29, RPL3, RPL30, RPL32, RPL34, RPL35A, RPL36, RPL36A, RPL37, RPL38, RPL39, RPL39L, RPL41, RPL5, RPL6, RPL7A, RPL8, RPL9, RPLP0, RPN1, RPS12, RPS13, RPS14, RPS15A, RPS18, RPS19, RPS23, RPS24, RPS25, RPS27, RPS27A, RPS27L, RPS28, RPS29, RPS3, RPS3A, RPS4X, RPS4Y1, RPS6, RPS7, RPS8, RPSA, RRM1, RRM2, RRP7A, RSRP1, RTN3, RTRAF, RUVBL2, S100A10, S100A11, S100A4, SAC3D1, SACK1D, SAE1, SAMD1, SAP30, SARAF, SARNP, SAT1, SCCPDH, SDF2L1, SEC11A, SEC61B, SELENOH, SELENOM, SEM1, SERBP1, SERTAD1, SET, SF3A2, SF3B2, SF3B3, SF3B4, SF3B6, SFPQ, SGO1, SGO2, SGTA, SH3BGRL3, SH3GLB2, SHCBP1, SHMT1, SHMT2, SIVA1, SKA1, SKA2, SKA3, SLBP, SLC1A4, SLC25A1, SLC25A11, SLC25A3, SLC25A39, SLC25A5, SLC27A2, SLC29A1, SLC2A3, SLC35D2, SLC43A3, SLIRP, SMARCB1, SMC1A, SMC2, SMC3, SMC4, SMS, SNF8, SNRNP25, SNRNP40, SNRNP70, SNRPA, SNRPA1, SNRPB, SNRPC, SNRPD1, SNRPE, SNRPF, SNRPG, SNX10, SNX5, SOCS1, SOCS3, SPAG5, SPC24, SPC25, SPCS3, SPDL1, SPN, SPTBN1, SPTSSA, SQSTM1, SRA1, SRGN, SRM, SRP14, SRP9, SRPK1, SRSF1, SRSF10, SRSF2, SRSF3, SRSF4, SRSF9, SSBP1, SSNA1, SSRP1, STIL, STK17A, STK24, STMN1, STOML2, SUB1, SUMO2, SUMO3, SUPT16H, SUZ12, SYNC, TACC3, TADA3, TAF15, TAGAP, TAGLN2, TALDO1, TAP1, TBCB, TC2N, TCF19, TCF7, TECR, TEDC1, TESC, TEX30, TFDP1, THOC3, THOC6, THRAP3, TIMELESS, TIMM10, TIMM8B, TIPIN, TK1, TMED9, TMEM106C, TMEM109, TMEM14A, TMEM160, TMEM258, TMPO, TMSB10, TMSB4X, TMX1, TNFAIP3, TNFRSF18, TOB1, TOMM5, TOMM7, TOP2A, TOPBP1, TPGS2, TPI1, TPM3, TPM4, TPRKB, TPT1, TPX2, TRAPPC1, TRIM28, TRNAU1AP, TROAP, TSC22D3, TSPYL2, TTF2, TTK, TUBA1B, TUBA1C, TUBB, TUBB4B, TUBG1, TUFM, TWF2, TXN, TXN2, TXNDC17, TXNIP, TXNL4A, TYMP, TYMS, U2AF2, UBA2, UBALD2, UBB, UBC, UBE2A, UBE2C, UBE2I, UBE2L3, UBE2M, UBE2N, UBE2T, UBR7, UFD1, UHRF1, UNG, UQCC2, UQCR10, UQCRC1, UQCRFS1, UQCRH, UQCRQ, URM1, USP1, USP37, VAMP2, VASP, VBP1, VDAC1, VDAC3, VIM, VPS25, VPS29, VRK1, WDHD1, WDR1, WDR76, WEE1, XPO1, XRCC5, XRCC6, YBX1, YEATS4, YIF1B, YPEL3, YPEL5, YWHAB, YWHAE, YWHAH, YWHAQ, ZDHHC12, ZFP36, ZFP36L1, ZFP36L2, ZFP91, ZNF207, ZNF331, ZNF367, ZNF706, ZNRF1, ZWILCH, ZWINT, ZYX

Column: 12276_2024_1259_MOESM2_ESM.xlsx-GC-MAIT
Genes (388): ABRACL, ADAM12, ADAM19, AHNAK, AHR, ANKRD28, ANXA1, ANXA5, AOAH, APOBEC3G, APOBEC3H, AQP3, ARID5B, ASB2, ATF3, ATP5F1E, ATP8A1, BAG3, BBLN, BCL2L11, BHLHE40, BIN1, BMAL1, BRD2, BZW1, CA2, CAMK4, CAPG, CCDC107, CCL20, CCL3, CCL4, CCL4L2, CCL5, CCNG2, CCNH, CCR6, CD151, CD27, CD38, CD40LG, CD6, CD63, CD69, CD70, CD74, CD82, CD83, CD8B, CD96, CD99, CDC42EP3, CDKN1A, CEBPD, CELF2, CERK, CHD7, CKLF, CLDND1, CMC1, CMTM6, CMTM7, CNN2, COTL1, CRACDL, CREM, CRIP1, CRTAM, CSF2, CST7, CTLA4, CTSA, CTSH, CTSW, CXCL13, CXCR3, CXCR6, CXXC5, CYBA, DDIT4, DGKZ, DNAJB1, DNAJB4, DNPH1, DPP4, DTHD1, DUSP1, DUSP16, DUSP5, EEF1A1, EEF1G, EEF2, EFHD2, EGR1, ELK3, EMP3, ENTPD1, EOMES, ERN1, F2R, FABP5, FKBP11, FLT3LG, FNBP1, FOXO1, FSD1, FURIN, FYB1, FYCO1, G3BP2, GADD45G, GALNT10, GBP5, GLCCI1, GLIPR2, GNA15, GPR171, GPR34, GPR65, GPR82, GPX4, GSTP1, GYG1, GZMA, GZMB, GZMH, GZMK, H2AX, H2AZ1, H4C3, HCST, HELZ, HES4, HIPK2, HLA-DMA, HLA-DMB, HLA-DPA1, HLA-DPB1, HLA-DQA1, HLA-DQA2, HLA-DQB1, HLA-DRA, HLA-DRB1, HLA-DRB5, HMGA1, HMGB2, HMGN2, HOXB2, HPGD, HSPA1A, HSPA1B, HSPB1, ID2, IDH2, IER5, IER5L, IFI30, IFI44, IFI6, IFITM1, IFITM2, IFITM3, IFNG, IFNGR1, IGFLR1, IKZF2, IL12RB1, IL17A, IL17RE, IL18R1, IL18RAP, IL23R, IL26, IL2RG, IL4I1, IL7R, INPP1, INPP4B, IQGAP2, ISG20, ITGB1, ITGB2, ITM2A, ITM2C, JAML, JMY, KDM5B, KIF5C, KIR2DL4, KLF2, KLRB1, KLRC1, KLRC2, KLRC4, KLRD1, KLRG1, KLRK1, KRT19, LAPTM4B, LAPTM5, LAYN, LGALS1, LIME1, LIMS1, LITAF, LPCAT4, LPXN, LST1, LTB, LY6E, LZTFL1, MAEA, MAF, MAN1A1, MAST4, MATK, METRNL, MGAT4A, MPHOSPH8, MT-ATP8, MT-CO1, MT-CO3, MT-CYB, MT-ND1, MT-ND2, MT-ND3, MT-ND4, MT-ND4L, MT-ND5, MT-ND6, MT1F, MX1, MYBL1, NCR3, NCS1, NFKB1, NFKBIA, NFKBIZ, NINJ1, NKG7, NR1D1, NRIP1, NUCB2, OASL, ODF2L, OSTF1, OXNAD1, PAK2, PBXIP1, PCBP1, PDCD4, PDE4D, PECAM1, PER1, PERP, PFKFB3, PHACTR2, PHLDA1, PHTF2, PIK3R1, PIM1, PIM2, PIM3, PKM, PLAAT3, PLAAT4, PLEK, PLXND1, PMAIP1, PMVK, PNP, PPM1B, PPP1R15A, PPP2R2B, PRDM1, PRNP, PRR5, PTPRCAP, RAB8B, RAP1B, RAPGEF6, RBL2, RBPJ, RELB, RESF1, RGCC, RGS1, RGS2, RHOB, RORA, RORC, RPL23A, RPL38, RPL4, RPLP0, RPLP1, RPS15A, RPS21, RPS26, RPS27, RPS28, RPS29, RPS6KA3, RUNX2, S100A10, S100A4, S100A6, SAMD3, SAMSN1, SASH3, SATB1, SCART1, SELENOT, SH2D1A, SH2D2A, SIRPG, SIT1, SLA2, SLAMF1, SLAMF7, SLC4A10, SLC7A6, SLF1, SMC4, SMCO4, SNX9, SPOCK2, SPRY1, STAT1, STAT4, STK17A, STK24, STMN1, STN1, SUB1, SYNGR2, SYTL2, SYTL3, TANK, TBC1D31, TBCD, TBXAS1, TCF7, TGFB1, TIFA, TIGIT, TLE1, TMEM167A, TMIGD2, TMSB10, TNF, TNFAIP3, TNFAIP8, TNFRSF18, TNFRSF25, TNFSF13B, TNFSF14, TNFSF9, TNIP1, TNIP3, TOMM7, TP53I13, TPM3, TPST2, TPT1, TRIB2, TTC39C, TUBA1B, TUBA4A, TUBB2A, TUBB4B, TXK, TYROBP, UBC, UCP2, VCAM1, XCL1, XCL2, YBX3, YWHAH, YWHAQ, ZBTB16, ZC3H12A, ZFAND2A, ZFP36, ZFP36L1, ZNF683, ZNRF1

Column: 12276_2024_1259_MOESM2_ESM.xlsx-GC-NK_gd-like_T_cell
Genes (286): ABHD17A, ABRACL, ACTB, ADAM8, ADD3, ADGRG1, ADRB2, AHNAK, AHR, ALOX5AP, ANXA1, AOAH, APMAP, AQP3, AREG, ARHGAP25, ARID5B, ARL4C, ARPC1B, ASB2, ATP6V0E2, AUTS2, BCL3, BHLHE40, BIN2, BPGM, C1orf21, CAPG, CAPN2, CAST, CCDC107, CCL20, CCL5, CCSER2, CD160, CD2, CD247, CD27, CD28, CD74, CD82, CD83, CD8B, CD99, CEP78, CITED2, CNN2, CNOT6L, CORO1A, COTL1, CST7, CTLA4, CTSB, CTSH, CTSW, CX3CR1, CXCL13, CXCR6, CYBA, CYTH1, CYTIP, DDIT4, DGKD, DNPH1, DSTN, DUSP1, DUSP4, DUSP5, EFHD2, EGR1, EIF4A3, EMP3, ENC1, ENTPD1, EPAS1, ETFB, FABP5, FAM107B, FAM177A1, FCGR3A, FCRL6, FGFBP2, FGR, FKBP11, FKBP1A, FKBP5, FLNA, FLOT1, FOS, FOSB, FOSL2, FUT8, FYB1, FYN, GABARAPL1, GADD45G, GLA, GNG2, GNLY, GNPTAB, GPR183, GPR25, GYG1, GYPC, GZMA, GZMB, GZMH, GZMK, H2AZ1, HERPUD2, HLA-C, HLA-DMA, HNRNPLL, HOPX, HPGD, HSPA6, ICOS, IFITM1, IFITM2, IGF2R, IKZF2, INPP4B, IQGAP2, IRF1, ISG20, ITGA5, ITGAE, ITGB1, ITM2A, ITM2C, JAML, JOSD1, JUN, JUNB, KIR2DL1, KIR2DL3, KIR2DL4, KIR3DL1, KIR3DL2, KLF2, KLF3, KLRB1, KLRC2, KLRC3, KLRC4, KLRD1, KLRG1, LAPTM5, LAT, LAT2, LAYN, LDHA, LDHB, LGALS1, LGALS3, LIMS1, LITAF, LTB, LYAR, LYN, MAGED2, MAP3K8, MATK, MBP, MCL1, METRNL, MRPL10, MT-ATP6, MT-CO2, MT-CO3, MT-CYB, MT-ND1, MT-ND2, MT-ND3, MTSS1, MXRA7, MYBL1, MYO1E, NCR1, NELL2, NFE2L2, NKG7, NR4A1, ORAI1, OXNAD1, P2RY8, PAG1, PATL2, PBXIP1, PDCD1, PDE4DIP, PECAM1, PHACTR2, PHLDA1, PIK3AP1, PIK3R1, PIM1, PITPNC1, PLAC8, PLCG2, PLEK, PLEKHA2, PPP2R2B, PPP2R5C, PPP3CC, PRDX1, PRF1, PRNP, PRR5L, PRR7, PRSS23, PTGER2, PTPN4, PTTG1, PXN, RASA3, RASSF1, RBPJ, RETREG1, RGS1, RGS2, RIN3, RIPOR2, RNF125, S100A10, S1PR1, S1PR4, S1PR5, SAMD3, SELPLG, SEPTIN1, SERPINH1, SH2D2A, SH3BP5, SIRPG, SIT1, SLA2, SLAMF1, SMAD7, SNX9, SPOCK2, SPON2, SPRY2, SRGAP3, STAT4, STK38, STMN1, STOM, SUN2, SYNE1, SYNE2, SYNGR1, SYTL3, TBC1D4, TBX21, TCF25, TENT5A, TENT5C, TESC, TGFB1, TGFBR3, THEMIS, THEMIS2, TMIGD2, TNFRSF25, TOX, TOX2, TPST2, TRAPPC10, TTC38, TUBA1A, TUBA4A, TXNIP, TYROBP, UBE2E3, UBE2F, UBE2S, UPP1, VCAM1, VPS37B, ZBTB1, ZEB2, ZFP36L1, ZNF331, ZNF683, ZNRF1

Column: 12276_2024_1259_MOESM2_ESM.xlsx-GC-ISG_T_cell
Genes (323): ABHD17A, ABLIM1, ADAR, AIM2, ALDOA, ALOX5AP, ANKIB1, ANXA1, ANXA2, AOAH, AP3D1, APOL6, ARHGAP15, ARLN, AZI2, B2M, B3GAT3, BAG1, BST2, BUD31, C12orf57, C1GALT1, CALCOCO2, CAPG, CAPN2, CARD16, CASP1, CASP4, CCDC85B, CCL3, CCL4L2, CCL5, CCR1, CD164, CD38, CD48, CD52, CHMP5, CHST12, CIMAP1B, CKLF, CLDND1, CMPK2, CNIH1, CNP, COMMD2, COX5B, CREBRF, CSF1, CTBS, CTSS, CTSW, CXCL13, CXCR4, DDIT4, DDT, DDX60, DDX60L, DHX58, DRAP1, DTX3L, DYNLT1, EAPP, EEF1A1, EEF1B2, EEF1G, EEF2, EFR3A, EIF2AK2, EIF3L, EIF4E3, ELK4, ENDOD1, EPSTI1, ERCC3, ERF, ERVK3-1, ETV7, EVL, FANCA, FAS, FBXO6, FCHSD2, GALM, GALNT2, GBP1, GBP4, GBP5, GNLY, GPR155, GPR171, GPX4, GSTK1, GXYLT1, GZMA, GZMB, H2AJ, HAPLN3, HDAC1, HELB, HELZ2, HERC5, HERC6, HLA-A, HLA-C, HLA-DPA1, HLA-DRB5, HLA-E, HNRNPDL, HSH2D, IARS1, IDH2, IFI16, IFI27, IFI35, IFI44, IFI44L, IFI6, IFIH1, IFIT1, IFIT2, IFIT3, IFIT5, IFITM1, IFITM2, IFITM3, IL10RA, IL15RA, ILKAP, INSIG1, IRF7, IRF9, ISG15, ISG20, ITGA1, ITM2B, JPT1, JUNB, KLF2, KLHDC7B, KLRC1, KLRC2, KPNB1, L3HYPDH, LAG3, LAP3, LGALS9, LIME1, LINS1, LNPEP, LPIN2, LY6E, MCOLN2, MOV10, MT-ATP6, MT-CO1, MT-CO2, MT-CO3, MT-CYB, MT-ND1, MT-ND2, MT-ND4, MT-ND4L, MT2A, MX1, MX2, MYD88, MYL12A, MZB1, N4BP1, NAPA, NDUFA9, NKG7, NMI, NR4A2, NRDC, NT5C3A, NUB1, NUDT2, OAS1, OAS2, OAS3, OASL, ODF2L, OGFR, PABPC1, PALM2AKAP2, PARP10, PARP11, PARP12, PARP14, PARP9, PCGF5, PCMTD1, PDIA6, PEF1, PGAP6, PHF11, PIM1, PLAAT4, PLSCR1, PML, PNPT1, PPM1K, PRF1, PRKCE, PRKD2, PSMA2, PSMA6, PSMB10, PSMB8, PSMB9, PSME1, PSME2, PTK2B, PTMS, PTPN6, RABAC1, RACK1, RBCK1, RGL4, RIGI, RNF213, RPL10, RPL19, RPL21, RPL3, RPL5, RPL6, RPL8, RPLP0, RPLP2, RPP38, RPS13, RPS14, RPS2, RPS3A, RPS4X, RPS5, RPS6, RPS8, RPSA, RSAD2, RSBN1L, RTP4, S100A11, SAMD9, SAMD9L, SAT1, SCLT1, SCYL3, SENP7, SETX, SF3B4, SHFL, SHISA5, SLC25A3, SLFN5, SMCHD1, SMIM19, SNRPA1, SNX6, SP100, SP110, SP140, SPATS2L, SSR3, STAT1, STAT2, STOM, SUB1, SUPT3H, TANK, TAP1, TAP2, TAPBP, TARBP1, TBC1D1, TBK1, TCF7, TGFBR2, THEMIS, TMEM123, TMEM140, TMEM209, TMSB10, TMSB4X, TNFSF10, TRAFD1, TRANK1, TRAPPC1, TRIM14, TRIM22, TRIM25, TRIM38, TRIM5, TRIM56, TUBB, TYMP, U2SURP, UBE2L6, UQCR10, USP15, USP18, USP25, UTP23, UTRN, VOPP1, VPS13C, VRK2, WDR45, XAF1, XRN1, YBX1, YIPF3, YPEL5, YWHAZ, ZBP1, ZC3HAV1, ZCCHC2, ZFP36, ZFP36L2, ZNFX1

Column: 12276_2024_1259_MOESM2_ESM.xlsx-GC-Apoptotic_T_cell
Genes (190): ACTG1, ALDOA, ANP32B, ANXA2, AREG, ATP5MC2, ATP5MG, BBLN, BTF3, CCL20, CDKN1A, CMC1, COTL1, COX4I1, COX5A, COX7A2L, COX7C, COXFA4, CXCR6, DNPH1, EEF1A1, EEF1B2, EEF1D, EEF1G, EGR1, EIF3E, EIF3L, FAU, FTH1, FTL, FXYD5, GADD45B, GAPDH, GEM, GNLY, GPX4, GZMB, GZMK, H2AZ1, H4C3, HINT1, HLA-DRA, HMGA1, HMGN2, HNRNPA1, HSPH1, ID3, IER3, IFITM3, IKZF3, IL7R, ITGAE, KLF2, KRT19, LDHA, LDHB, LGALS1, LITAF, LTB, LYAR, MT-ATP6, MT-ATP8, MT-CO1, MT-CO2, MT-CO3, MT-CYB, MT-ND1, MT-ND2, MT-ND3, MT-ND4, MT-ND4L, MT-ND5, MT-ND6, MT2A, NACA, NDUFS5, NFKBIA, NHP2, NKG7, NME2, NOP53, NPM1, PARK7, PLP2, PPA1, PPDPF, PPIA, PPP1R14B, PRDX2, PTPRC, RACK1, RAN, RBM3, RESF1, RGS10, RPL10, RPL10A, RPL11, RPL12, RPL13, RPL14, RPL15, RPL17, RPL18, RPL18A, RPL19, RPL21, RPL22, RPL23, RPL23A, RPL24, RPL26, RPL27, RPL27A, RPL28, RPL29, RPL3, RPL30, RPL32, RPL34, RPL35, RPL35A, RPL36, RPL36A, RPL36AL, RPL37, RPL39, RPL4, RPL41, RPL5, RPL6, RPL7, RPL7A, RPL8, RPL9, RPLP0, RPLP1, RPLP2, RPS12, RPS13, RPS14, RPS15, RPS15A, RPS16, RPS17, RPS18, RPS19, RPS2, RPS21, RPS23, RPS24, RPS25, RPS27A, RPS28, RPS3, RPS3A, RPS4X, RPS5, RPS6, RPS7, RPS8, RPS9, RPSA, S100A10, S100A6, SLC25A6, SSR4, STMN1, SUB1, SYNE2, TAGLN2, TBCA, TCF7, TIMP1, TMSB10, TNFRSF18, TPT1, TUBA1B, TUBB, TUBB4B, TXN, UBA52, UBE2L6, UQCR10, UQCRB, UQCRH, UXT, VIM, XCL1, YBX1
